Paper: PMC2693268
Source: Rummagene, which extracts columns of genes from supplementary tables. Genes are given as human symbols even where the study used another organism, and not in the table's order.

Column: v1.xml-Table_1-Illumina
Genes (18): HSPA1B ASMTL JUN ZNF155 NAB1 NARF TTC19 KLF6 MAT2A ANKH SLC16A3 PPP1R15A NR4A2 CERK PLK2 MCEMP1 HSPA1A ZNF331
